Paper: PMC9516227
Source: Rummagene, which extracts columns of genes from supplementary tables. Genes are given as human symbols even where the study used another organism, and not in the table's order.

Column: thnov12p6682s5.xlsx-PathwayCommons_Interactors-Supplementary_Table_S4_Protein-protein_interactions_from_altered_vitreous_proteins
Caption: Supplementary table 4  Click here for additional data file
Genes (309): ACHE ACP2 ADAM22 ADAM9 ADGRL1 AGA AGRN AHSP ALAD ALDOC AMBP ANGPTL4 APCS APLP1 APLP2 APOA1 APOA2 APOA4 APOB APOC1 APOC3 APOD APOF APOL1 APP ARSA ARSB ASAH1 ASPH ATP6AP1 ATP6AP2 AXL AZGP1 B3GALNT1 B3GAT1 B4GALT1 B4GAT1 BCAM BCAN BLVRB BMP3 BPGM BTD BTN2A1 C4BPA C5 C8A C9 CA1 CA11 CA2 CA3 CADM1 CADM3 CALR CALY CAT CBLN4 CD320 CD55 CD59 CD93 CDH1 CDH11 CDH2 CDH4 CDON CFHR3 CHGA CHGB CLIC4 CLN5 CLSTN1 CLU CNDP1 CNTN1 CNTN2 CNTN4 COCH COL11A1 COL15A1 COL18A1 COL1A1 COL2A1 COL5A1 COL6A1 COL6A3 COL9A1 COL9A2 CPE CPN1 CPVL CRP CRTAC1 CRYGC CST3 CST6 CTSA CTSD CTSF CTSH CTSL CTSO CUTA DAG1 DCC DCD DDR1 DKK3 DNER EFEMP1 EFNA1 EFNA5 EFNB2 EGFR ENDOD1 ENO2 EPDR1 EPHA7 EPHB2 EPHB6 EXT1 F13A1 F13B F5 FAM20B FAM3C FBLN1 FBN1 FCN3 FGA FGB FGFR1 FGG FLT1 FRZB FSTL1 FTL FUCA2 GAA GALC GALNS GALNT1 GALNT18 GALNT7 GBA1 GDF11 GFRA2 GLA GLB1 GM2A GNS GOLIM4 GPC1 GPR37 GRIA4 GRN HAPLN1 HBA1 HBB HEXA HEXB HGF HP HPR HS6ST1 HS6ST3 HSPG2 HYOU1 IDH1 IDS IGFBP6 IGFBP7 IGLL1 IL1RAP ITIH1 ITIH5 ITM2B KLK11 KLKB1 KNG1 KRT6B KTN1 L1CAM LAMA2 LAMB2 LAMP2 LCN2 LGALS3BP LIPA LOXL1 LPA LRP1 LRP2 LRP8 LRRC4B LSAMP LSR LTBP4 LYVE1 MAN1A1 MAN1C1 MAN2B1 MAN2B2 MANBA MASP2 MDK MEGF8 MFAP2 MFGE8 MGAT5 MINPP1 MMP2 MSTN NAGA NCAM1 NCAN NECTIN1 NECTIN3 NEGR1 NELL1 NEO1 NEU1 NFASC NGFR NID1 NLGN2 NOTCH1 NOTCH2 NOTCH3 NPC2 NPTX1 NPTX2 NRCAM NRXN1 NTRK2 NUCB1 NUTF2 OAF OMG ORM1 ORM2 PCSK1 PCSK5 PFN1 PKM PLBD2 PLD3 PLG PLOD1 PLOD3 PLXNB2 POMGNT1 PON1 PPBP PPIA PPT1 PPT2 PRCP PRDX1 PRDX2 PRDX6 PRKCSH PRNP PRSS1 PRSS2 PSAP PSMB6 PTGDS PTN PTPRD PTPRF PTPRK PTPRZ1 QSOX1 QSOX2 RAN RBP4 RECK RELN S100A4 SDF4 SEMA3A SEMA3F SERPINC1 SERPIND1 SLIT1 SMPD1 SOD1 SOD3 SORCS1 SORT1 SPOCK2 SPOCK3 SPTA1 ST6GALNAC5 ST8SIA1 TF TIMP2 TIMP3 TNC TNFSF12-TNFSF13 TNR TPP1 VCAN VEGFA XYLT1 XYLT2 YWHAB

Column: thnov12p6682s5.xlsx-PathwayCommons_Interactors-Unnamed_2
Caption: Supplementary table 4  Click here for additional data file
Genes (351): ACP2 ADAM9 ADGRB2 ADGRL1 AGRN ALDOC AMBP APCS APLP1 APLP2 APOA1 APOA2 APOA4 APOB APOC1 APOC3 APOD APOF APOL1 APP ASAH1 ASAH2 ASPH ATP6AP1 ATP6AP2 AXL AZGP1 B3GALNT1 B4GALT1 B4GAT1 BCAN BPGM BPNT2 C4BPA C5 C8A C9 CA1 CA2 CA3 CACHD1 CADM3 CALR CALY CAT CD55 CD59 CD93 CDH1 CDH11 CDH2 CDH23 CDH4 CDHR1 CDON CELSR2 CFHR2 CFI CHGB CHL1 CLN5 CLSTN1 CLU CNDP1 CNTN2 CNTN4 CNTNAP2 COL11A1 COL15A1 COL18A1 COL1A1 COL2A1 COL5A1 COL6A1 COL6A3 COL9A1 COL9A2 CPN1 CRP CRYGD CST3 CST6 CTSA CTSD CTSL DAG1 DCC DCD DDR1 DDT DEFB1 DKK3 DPP7 EFEMP1 EFNA1 EFNA5 EFNB2 EGFR ENO2 EPHA7 EPHB2 EPHB6 EXT1 EXTL2 EYS F13A1 F13B F5 FAM3C FBLN1 FBN1 FCN3 FGA FGB FGFR1 FGG FMOD FSTL1 GAA GALC GALNS GALNT2 GALNT7 GBA1 GDF11 GLA GLB1 GM2A GNS GOLIM4 GPC1 GPR37 GPX3 GRN HAPLN1 HAPLN3 HBA1 HBB HBD HBG1 HEXA HEXB HGF HP HPR HS6ST1 HSPG2 HYOU1 IDH1 IDS IGFBP6 IGLL1 IGLL5 IL6ST ITIH1 ITIH2 ITIH3 ITIH4 ITM2B JCHAIN KLKB1 KNG1 KREMEN1 KRT6B KTN1 L1CAM LAMA2 LAMB2 LAMP2 LCN1 LCN2 LGALS3BP LGI2 LGI3 LPA LRG1 LRP1 LRP2 LRP8 LSR LTBP4 MAN1A1 MAN1C1 MAN2B1 MAN2B2 MANBA MASP2 MBL2 MDK MEGF6 MEGF8 MFAP2 MFAP4 MGAT5 MINPP1 MMP2 MMRN1 MSTN MYDGF NAGA NCAM1 NCAN NECTIN1 NECTIN3 NEGR1 NELL1 NELL2 NEO1 NEU1 NFASC NGFR NID1 NLGN2 NOTCH1 NOTCH2 NOTCH3 NPC2 NPTX1 NPTX2 NPTXR NRCAM NRXN1 NRXN2 NRXN3 NSG1 NTM NTNG1 NTRK2 NXPH3 OAF OMG OPTC ORM1 ORM2 PAM PCDHAC2 PCSK1N PFN1 PKM PLA2R1 PLD3 PLG PLOD1 PLOD3 PLXDC1 PLXNB2 POMGNT1 PON1 PPBP PPIA PPT1 PPT2 PRAP1 PRCP PRDX1 PRDX2 PRDX6 PRELP PRKCSH PRNP PRSS1 PRSS2 PSAP PSMB6 PTGDS PTN PTPRD PTPRF PTPRK PTPRS PTPRU PTPRZ1 PZP QSOX1 QSOX2 RAN RBP3 RBP4 REG1A RELN RGMA RGMB RNASE1 RTBDN RTN4RL1 S100A4 S100A6 SCG2 SCG3 SCGB1A1 SDF4 SEMA3B SEMA4B SEMA6A SEMA7A SERPINA1 SERPINA3 SERPINA7 SERPINC1 SERPIND1 SERPINF1 SERPINI1 SEZ6L SH3BGRL3 SIAE SIRPA SLIT1 SMOC1 SMPD1 SMPDL3A SOD1 SOD3 SORCS2 SORL1 SORT1 SPARCL1 SPINK4 SPINK5 SPOCK1 SPOCK3 SPON1 SPP1 SPTA1 ST6GALNAC2 ST6GALNAC5 ST8SIA1 TF TGM4 THSD7A TIMP2 TIMP3 TMSB4X TNC TNFRSF21 TNFSF12-TNFSF13 TNR TPM3 TPP1 TRIM3 TTR TYRP1 VCAN VEGFA VGF VLDLR VSIG4 WBP2 WFIKKN2 XYLT2 YIPF3 YWHAB

Column: thnov12p6682s5.xlsx-Omnipath_Interactors-Gene1
Caption: Supplementary table 4  Click here for additional data file
Genes (137): AGRN AMBP APCS APOA1 APOA2 APOB APOC3 APOL1 APP ARSA ASAH1 C4BPA C8A C9 CA2 CALR CD59 CDH1 CDH2 CDH4 CHGA CLU CNTN1 CNTN2 CNTNAP2 COL11A1 COL18A1 COL1A1 COL2A1 CRP CST3 CST6 CTSA CTSD CTSL DDR1 DNER EFEMP1 EFNA1 EFNA5 EFNB2 EGFR EPHA7 EPHB2 EPHB6 F13A1 F5 FBN1 FGA FGB FGFR1 FGG FLT1 GBA1 GLB1 GRN HEXA HGF HP HSPG2 IL6ST JCHAIN KLKB1 KNG1 L1CAM LAMA2 LAMB2 LCN2 LPA LRP1 LRP8 LRRC4B LTBP2 MASP2 MBL2 MDK MFAP2 MMP2 MSTN NCAM1 NCAN NECTIN3 NFASC NGFR NID1 NLGN2 NOTCH1 NOTCH3 NPC2 NRXN1 NRXN2 NRXN3 NTRK2 NUTF2 NXPH3 OMG PCSK1 PFN1 PLG PLOD3 PRAP1 PRCP PRDX1 PRDX2 PRNP PRSS1 PSAP PTN PTPRD PTPRK PTPRS PTPRU PTPRZ1 RAN RBP3 RBP4 RECK RELN RGMA RGMB SCGB1A1 SERPINA1 SERPINA3 SERPINC1 SERPINF1 SIRPA SLIT1 SOD1 SOD3 TIMP2 TIMP3 TNC TTR VCAN VEGFA XYLT1 YWHAB

Column: thnov12p6682s5.xlsx-Omnipath_Interactors-Gene2
Caption: Supplementary table 4  Click here for additional data file
Genes (151): ACHE ADAM22 APCS APLP2 APOA1 APOA2 APOB APOC1 APOC3 APOD APP ARSA AXL B4GALT1 C4BPA C8A C9 CA1 CALR CAT CD59 CD93 CDH1 CDH2 CDH4 CDON CHGA CLU CNTN1 CNTN2 CNTNAP2 COL11A1 COL18A1 COL1A1 COL2A1 COL6A1 COL6A3 CRP CST3 CTSD CTSL DAG1 DDR1 EFEMP1 EFNA1 EFNA5 EFNB2 EGFR ENPP2 EPHA7 EPHB2 EPHB6 F13B F5 FBLN1 FBN1 FGA FGB FGFR1 FGG FLT1 FTL GAA GALNS GM2A GPC1 GPR37 HBB HEXB HGF HP HSPG2 IGFBP7 IL1RAP IL6ST ITM2B KLKB1 KNG1 L1CAM LAMA2 LAMB2 LAMP2 LCN2 LPA LRP1 LRP2 LRP8 LSR MBL2 MFAP2 MFAP4 MMP2 MMRN1 NCAM1 NECTIN1 NEGR1 NEO1 NEU1 NFASC NGFR NID1 NLGN2 NOTCH1 NOTCH2 NOTCH3 NRCAM NRXN1 NRXN2 NRXN3 NTRK2 NUTF2 PCSK1N PKM PLG PLOD1 PLXDC1 PLXNB2 PON1 PRDX1 PRDX2 PRNP PRSS2 PSAP PTN PTPRF PTPRS PTPRZ1 RAN RECK RELN RTN4RL1 SCG3 SEMA3F SERPINC1 SMPD1 SOD1 SORL1 SORT1 SPP1 TF TIMP2 TMSB4X TNC TNFRSF21 TNR TTR VEGFA VLDLR WFIKKN2 XYLT2 YWHAB
